Source: Rummagene, which extracts columns of genes from supplementary tables. Genes are given as human symbols even where the study used another organism, and not in the table's order.

Genes (74): GATA6 SHH LPCAT1 NAPSA SNTN FOXP4 SCGB3A2 PGC SLC34A2 CD44 HIF3A CALCA FOXA2 HLA-DRA CHGA CEACAM6 FOXP2 CD200 SFTPB ADGRF5 SFTPD CEBPA SFTPA2 WNT7B LYZ FOXJ1 NGFR SFTPC LAMP3 CD36 HLA-DRB1 SFTPA1 ETV5 EGFR KRAS MUC5AC SOX9 TP63 ASCL1 CAV1 DLL1 LRRK2 CTNNB1 CEBPD HEY1 ID2 MYB PDPN KRT15 CTSH ABCA3 CPM SPDEF NFIB AGR2 FGFR2 SOX2 CLDN18 BMP4 HES1 SYP MYCN AGER EPAS1 HOPX NKX2-1 HLA-DPA1 SCGB1A1 VEGFA RBPJ KRT5 CD74 AQP5 CFTR
Column: 12931_2021_1877_MOESM4_ESM.xlsx-Marker_gene_expression-Gene_Symbol
Caption: analysis (PCA) of whole transcriptome, AOs and LBOs were separated in different clusters (Fig. **4**)  Additional file 4: Table S7. RNA-seq processed data of each model on lung epithelial cell marker gene expression

Paper: PMC8570015
